Paper: PMC9505362
Source: Rummagene, which extracts columns of genes from supplementary tables. Genes are given as human symbols even where the study used another organism, and not in the table's order.

Column: jmdh-15-2097.nxml--Affected_Gene
Caption: on the basis of the kind of mutated gene, and deficiency of specific enzyme (**Table 1**)  Subtypes of Sanfilippo Syndrome (Mucopolysaccharidosis Type III; MPS III)Locus MIM No.SGSHNAGLUHGSNATGNSARSG
Genes (5): NAGLU SGSH GNS HGSNAT ARSG
